Source: Rummagene, which extracts columns of genes from supplementary tables. Genes are given as human symbols even where the study used another organism, and not in the table's order.

Genes (91): DDX25, MPO, CD70, CAMK2D, MMP2, GOLPH3, FLT3, LRP1B, CXCL3, PARD3B, CYYR1, PPP2R2B, IKZF1, GHR, RAG2, MAFB, WNT9A, HLA-DQA1, APOE, HLA-DQB1, HLA-DRA, HLA-DPA1, GABRD, SNCA, WNT11, CD79A, IL23R, CXCL10, MMP9, HLA-DQB2, S1PR1, GPC4, PHACTR3, CD36, TNF, NFKBIA, CD80, VSIG4, FPR2, CSF3R, EPHX2, ADM, RAG1, CD86, HLA-DOA, MME, CD79B, SDC4, CD6, CCR1, GBP2, GABRB2, CXCL8, SPP1, HLA-DRB1, HELZ2, ALOX5, COMP, CST3, ABCB1, IL1R1, CNTNAP4, ADRB2, LTB, A1BG, CHI3L1, TRAK2, IL7R, LTA, CCL5, CD24, CLIC2, FCGR2A, CALCRL, HLA-DMB, FCGRT, SAMD9L, MRC1, TNFAIP3, IL18, MS4A1, FCGR2B, PECAM1, NTRK1, CLU, HLA-DPB1, TNFRSF13C, JUN, PRTN3, CD3E, SLC22A4
Column: pone.0154674.s006.xlsx-Sheet1-S6_Table_Genes_identified_by_IPA_to_be_associated_with_rheumatoid_arthritis_and_systemic_lupus_erythematosus
Caption: 4 and the list of DEGs associated with RA and SLE are shown in **S6 Table**  Genes identified by IPA® to be associated with rheumatoid arthritis and systemic lupus erythematosus.(XLSX)  Click here for additional data file

Genes (92): PARD3B, HLA-DOA, GOLPH3, CYYR1, FCGR2C, CD80, MMP9, FPR2, CHI3L1, HLA-DQB2, MPO, TNFRSF13C, FCGR2A, HLA-DQB1, PECAM1, IKZF1, MME, RAG2, CD3E, ABCB1, CD24, ALOX5, HLA-DMB, CLIC2, CALCRL, CD70, GABRD, JUN, CCL5, MMP2, SPP1, IL1R1, SDC4, TRAK2, NTRK1, GBP2, TNF, MRC1, TNFAIP3, PPP2R2B, APOE, S1PR1, FCGR2B, HLA-DRB1, WNT11, LRP1B, SNCA, CD79A, LTB, HELZ2, PHACTR3, SAMD9L, RAG1, IL7R, CD36, CST3, HLA-DPB1, FLT3, CCR1, CNTNAP4, ADM, FCGRT, VSIG4, HLA-DPA1, GABRB2, CLU, MS4A1, EPHX2, COMP, LTA, DDX25, NFKBIA, CSF3R, CD6, CD79B, HLA-DQA1, WNT9A, IL18, ADRB2, IL23R, CXCL3, SLC22A4, CAMK2D, A1BG, CXCL8, GHR, CXCL10, HLA-DRA, PRTN3, GPC4, CD86, MAFB
Column: pone.0154674.s006.xlsx-Sheet1-Unnamed_1

Genes (534): COL17A1, WDR5, IL25, MUC4, CD24, GIT1, CHST15, COL18A1, SENP6, CAPNS1, NCR3, DYRK1A, IFNG, TNFRSF12A, TRA2B, SPHK1, NOX1, HDAC3, IFNL1, HLX, HSD17B4, TRPM2, GPBAR1, ADRA1B, SLAMF7, ENTPD1, IL17A, STAT3, NLRP12, KRAS, RORC, FAS, PPRC1, PLAT, TLR2, HMOX1, IL1RAP, INS, NAMPT, CCN5, ELANE, TXNIP, JUND, MEMO1, ADTRP, CIITA, KMT2D, FGF2, SMAD7, MAP3K14, MMP8, SPI1, FDPS, KRT10, SENP7, CBX7, RIGI, ZNF217, TIRAP, HMGB1, F7, RAD21, DBP, MEIS2, CNOT7, ITGB2, BSG, ERRFI1, TAS1R3, RPS18, VEGFC, MAP3K10, PAK6, DEF6, ZNF433, EHF, LILRA3, SENP5, PRPF4, PAF1, SMC3, CAV1, LDB1, RFXAP, IKZF3, LMO1, MAP2K1, LBP, OTUB2, AR, CD14, CCL21, EBF1, TANK, THY1, POU2F1, CSF1R, MED6, SIRT6, GNA13, MED21, POLR2A, SOCS1, ITGA4, MEF2A, HIF1A, SKIL, PRKCA, PARK7, PDPK1, FANCC, PRTN3, ARRB1, XIAP, CSF2, SOX2, CDH2, TNFSF14, CXCL10, RNF216, SMPD1, TNIP3, ADCYAP1, ALYREF, MAPK1, TBK1, ITGA5, PXN, TOPORS, ZNF423, VEGFA, CCL5, ESR1, TLR4, GFI1, TP63, REL, TRAF3IP2, KLF3, MAP2K4, LAIR1, TLR9, ZNF350, PML, ISX, ODC1, VCAM1, CD244, HBB, TIMP1, IFNA2, SMARCA4, BMX, ELF4, MSR1, IFIH1, HOXC6, PIWIL2, MAPK12, BCL11B, CLEC11A, RPL15, PTGER1, IL18RAP, CEBPD, NDUFA13, RPLP2, CCNT1, CREB1, TERT, PDLIM2, IGFBP2, POPDC2, TLR7, PTGS1, TAF4B, IL1A, FOXO1, RPRD1B, P2RX7, ATF2, SCD, HOXB13, RPL35A, MIA, SARM1, MSC, F2, IL3, FCER1G, SAA1, PAK1, IL33, VTCN1, GNA14, HDAC10, LRIG1, P2RY2, RB1CC1, EBI3, TNF, TNFRSF10B, KLHL2, PECAM1, ITGB3, PINK1, ISG15, MUC1, DNAJA3, MAPK8, MAFB, DDB2, MTA3, TLR6, MIF, SRPK2, GMFG, CHD3, SIX1, FOS, ZC3HAV1, CREB3, SATB1, ITGB1, AZI2, TRIM37, NANOG, MID2, PROC, PIGT, NEUROG1, MYD88, HNF4A, RLIM, PPARG, SLC2A1, EIF4EBP1, IRAK4, PRKCD, PIP5K1A, RPSA, MAVS, SFN, TSC22D3, CEBPA, SFTPA1, FGFR4, FASN, HIC1, BTK, PLAAT4, RPL11, BAD, ITGAL, ANXA2, LMO2, LIPG, BCL6, C5, UXT, TICAM1, VDR, TYK2, EIF4A1, CD177, CDCA7L, DNAJC15, AHR, FOXO3, NCR1, CYSLTR2, IL1RN, PDGFRA, NFKB1, IL36B, NUPR1, BCAN, SYK, IL21, TRIM36, IRF4, CD300LF, CXCL16, CD44, SBDS, ADORA2A, TRIM13, BCL2L1, CDKN1A, ERN1, ANG, TNFSF12, OTUB1, TGM2, STAB1, PRKCE, NOD2, MBD2, CCR1, TRIM66, SOCS3, VENTX, IFNB1, EP300, POU5F1, RNASE2, HCK, TAB1, NR3C1, CEBPB, PROCR, SCARB1, MYOC, FCER2, S100A8, CALCOCO1, TP53, ID2, TRIM25, KITLG, PF4, DICER1, RPS12, ANGPT1, ARF6, UBD, BCL10, ADRM1, TNFRSF18, TLR3, FOLR1, ERG, FCGR1A, KHDRBS1, EFNA1, MAP2K7, HR, GABPA, GAPDH, BIRC3, CD40LG, TADA2B, KRT14, HOXA10, USP18, TGFB1, HSPG2, IRF3, IRAK2, CTNNB1, HLA-B, TRIM32, PGF, REPIN1, LRP1, TNFRSF25, JUN, IL13, DPP3, IL4, IL10, TNFAIP3, YWHAE, ACSL5, TLR1, EGR1, NFIX, EGFR, SOX11, IGF1R, STAT1, DDX5, DEAF1, RNASE1, IL18, PLAGL2, MAPKAPK5, STAT2, CAPN2, NOX4, LITAF, RFX5, RELB, CITED1, AZU1, CD300C, TPSD1, CDK2, ICAM1, HERC5, TRAF7, GATA1, EZR, IL6, PAX5, POLDIP3, GLI1, TCF4, TRIM58, WNT3A, IL5, TAGLN, CD40, TMEM9B, CTBP2, DAPK1, S100A14, FLII, PTAFR, PLAC1, TLR5, IL1B, LILRB4, RPL12, SOX5, IRF1, TNFSF10, CDK5, VCP, RPS15, CD74, DHX9, TRIM21, AGPS, CAMP, SP1, SP4, NMNAT1, FN1, JAG2, TSLP, DDX17, SENP1, CTSZ, MAPKAPK2, TRIM8, SP3, CHUK, ACIN1, OSCAR, PCDH11Y, LPAR1, S100A9, CEBPE, LILRA2, IL15, UBE3C, DUOX1, HNRNPA2B1, TRIM9, PIM1, PTTG1, NKRF, APEX1, IL27, RBPJ, PIN1, RNF187, OGA, SRC, FGFR3, KSR2, EZH2, EIF2AK2, TNFSF9, ADAM15, ZBTB16, TRAF3, PTGS2, BIRC2, DCAF1, SMARCB1, CD28, UPF2, LEF1, NEDD4, CACTIN, FOXO4, IFI16, HGF, HDAC1, EPAS1, SNIP1, IL2, HMGA1, BGN, IL17D, LY6E, CRBN, AFAP1L2, CXCL8, IRF9, MAML1, TRIM38, MED7, TREM1, APC, HSPA9, PPIB, MAPK7, RPS11, CDK9, IL12B, NEDD9, FOXL2, KIF26B, PELI2, MAP3K3, CXCL12, NFAT5, BRD2, IKBKE, CASP10, ZIC2, CBL, MET, PRL, NFKBIA, CCL2, TMSB4X, MFN1, IL32, IL33R, TBP, CIP2A, CXCR4, RELA, EGLN2, NLRP10, TNFSF15, IFNAR2, CDC27, PPP2CA, FOXP1
Column: pone.0154674.s008.xlsx-Sheet0-S8_Table_Upstream_regulators_predicted_by_Ingenuity_Pathway_Analysis
Caption: top 100 most significant potential regulators, 97 are proposed to contribute to gene down-regulation (**S8 Table**)  Upstream regulators predicted by IPA®.Data include the predicted upstream regulator, the direction of regulation with which it is associated (- down; + up), the type of molecule, the activation state (predicted direction of the biological function), the activation z-score, where >2.0 or <-2.0 is significantly predictive, the P-value and the molecules for which there is documented evidence for regulation. The top transcription factors examined in Fig 9 are highlighted in green.(XLSX)  Click here for additional data file

Genes (18): OAS2, SDC4, INHBA, HLA-DPA1, BRINP3, NKX2-1, NFKB2, BASP1, GFRA1, MGMT, KYNU, IL1R1, OVOL1, GAPDH, IRF7, HLA-DPB1, CAMK2D, TNF
Column: pone.0154674.s001.docx-0-Gene
Caption: Time PCR system (Applied Biosystems). Primers were obtained from Sigma and are listed in **S1 Table**  Primers used for qRT-PCR verification of RNA-Seq data.(DOCX)  Click here for additional data file

Genes (19): IRF7, CXCL11, MGMT, OVOL1, CAMK2D, BASP1, GFRA1, GAPDH, INHBA, HLA-DPA1, NKX2-1, IL1R1, BRINP3, NFKB2, IL18, SDC4, JUN, HLA-DPB1, TNF
Column: pone.0154674.s001.docx-0-Ensembl_id

Paper: PMC4856261 (part 2 of 2)
